Paper: PMC7743070
Gene lists read by software from the paper's tables and supplementary files (Rummagene). Names were converted to human gene symbols, whatever the organism studied; row order is not kept.

Column: nihpp-2020.12.08.417022.pdf-1-Plasma
Genes (17): ARHGEF15, BAG6, C6orf47, CLIC1, ELSPBP1, F10, F11, F12, F2, F3, F5, F7, F8, F9, GPANK1, MSH5, PRB3
